Paper: PMC8856020
Gene lists read by software from the paper's tables and supplementary files (Rummagene). Names were converted to human gene symbols, whatever the organism studied; row order is not kept.

Column: IRNF_44_2024850.nxml--Overlapping_gnens_name
Caption: genes related to T. wilfordii and the 1485 genes related to IMN (Figure 1, **Table 2**)  Overlapping genes between the IMN and T. wilfordiiBAXCYP3A4INSRPIK3CGVCAM1CXCR4CD274PLAUCA2PTGS1TIMP1
Genes (11): VEGFA PTGS2 NR3C1 AKT1 FOS HTR2A ICAM1 DPP4 BCL2 XDH CDKN1A

Column: IRNF_44_2024850.nxml--Unnamed_1
Caption: genes related to T. wilfordii and the 1485 genes related to IMN (Figure 1, **Table 2**)  Overlapping genes between the IMN and T. wilfordiiBAXCYP3A4INSRPIK3CGVCAM1CXCR4CD274PLAUCA2PTGS1TIMP1
Genes (11): SELE AKR1B1 VTCN1 STAT1 ESR1 CASP8 CASP9 ALOX5 MMP1 STAT3 IFNG

Column: IRNF_44_2024850.nxml--Unnamed_2
Caption: genes related to T. wilfordii and the 1485 genes related to IMN (Figure 1, **Table 2**)  Overlapping genes between the IMN and T. wilfordiiBAXCYP3A4INSRPIK3CGVCAM1CXCR4CD274PLAUCA2PTGS1TIMP1
Genes (11): KCNMA1 SLC2A4 ADRB1 IL2 ESR2 CD80 MAPK8 TP53 PON1 GSTM1 CASP3

Column: IRNF_44_2024850.nxml--Unnamed_3
Caption: genes related to T. wilfordii and the 1485 genes related to IMN (Figure 1, **Table 2**)  Overlapping genes between the IMN and T. wilfordiiBAXCYP3A4INSRPIK3CGVCAM1CXCR4CD274PLAUCA2PTGS1TIMP1
Genes (11): CREB1 NOS2 XIAP GSTP1 KDR IL4 SLC6A4 CD86 JUN CYP1A1 MAPK14

Column: IRNF_44_2024850.nxml--Unnamed_4
Caption: genes related to T. wilfordii and the 1485 genes related to IMN (Figure 1, **Table 2**)  Overlapping genes between the IMN and T. wilfordiiBAXCYP3A4INSRPIK3CGVCAM1CXCR4CD274PLAUCA2PTGS1TIMP1
Genes (11): CXCL8 PLA2G4A NOS3 ADRB2 CCR7 CYP1A2 AR NR3C2 RELA HMOX1 TGFB1

Column: IRNF_44_2024850.nxml--Unnamed_5
Caption: genes related to T. wilfordii and the 1485 genes related to IMN (Figure 1, **Table 2**)  Overlapping genes between the IMN and T. wilfordiiBAXCYP3A4INSRPIK3CGVCAM1CXCR4CD274PLAUCA2PTGS1TIMP1
Genes (11): CD14 TNF ACHE MMP9 CD40 HSP90AA1 SLPI IKBKB PPARG C3 CYP1B1

Column: IRNF_44_2024850.nxml--Unnamed_6
Caption: genes related to T. wilfordii and the 1485 genes related to IMN (Figure 1, **Table 2**)  Overlapping genes between the IMN and T. wilfordiiBAXCYP3A4INSRPIK3CGVCAM1CXCR4CD274PLAUCA2PTGS1TIMP1
Genes (11): VCAM1 INSR CYP3A4 PTGS1 CXCR4 CA2 CD274 PIK3CG PLAU TIMP1 BAX
